Paper: PMC5550444
Source: Rummagene, which extracts columns of genes from supplementary tables. Genes are given as human symbols even where the study used another organism, and not in the table's order.

Column: 41467_2017_141_MOESM3_ESM.xlsx-Supplementary_Data_2-Unnamed_4
Caption: the TraP model we constructed a data set of 75 pathogenic synonymous variants and 40**2**  Supplementary Data 2
Genes (63): ALG3, APC, AR, ATM, ATP6AP2, ATR, CASK, CD40, CFTR, CHRNE, CYBB, CYP27A1, F9, FAH, FBN1, FGFR2, FLNA, FRMD7, G6PC1, GHR, GLDC, GLRX5, GNPTAB, HBA2, HBB, HEXA, HGF, HMBS, HPRT1, HSD17B10, IDS, ITGB3, KCNQ1, L1CAM, LAMB3, LDLR, LIPA, LMNA, MAPT, MKS1, MLH1, OPA1, P3H1, PAH, PDHA1, PKLR, PTPRC, PTS, PYGM, RB1, RET, SELENON, SLC34A3, SMN1, TCOF1, TGFBR2, TP53, TTC8, UBA1, UROD, USH1C, USH2A, ZFP36

Column: 41467_2017_141_MOESM3_ESM.xlsx-Supplementary_Data_2-Unnamed_21
Caption: the TraP model we constructed a data set of 75 pathogenic synonymous variants and 40**2**  Supplementary Data 2
Genes (384): ABCC4, ABHD16B, ABTB2, ACCS, ACSF2, ADAMTS14, ADAMTS2, ADGRD1, AGBL5, AHNAK, AHNAK2, AKR7A2, ALCAM, ALDH18A1, ALDH1B1, ALDH3B2, AMMECR1, ANKFY1, ANKMY1, ANKRD26, AOC1, AOPEP, AP5Z1, APOB, APOBEC3F, APOL6, AR, ARFGAP1, ARHGAP11A, ARHGEF10L, ARHGEF19, ARHGEF3, ARID3B, ARID3C, ATG2A, ATP10B, ATP13A3, ATP1A3, ATP1B4, ATP8B1, ATP9B, B3GNT2, BAG3, BAP1, BAZ1A, BAZ2B, BCAM, BCAR1, BIRC2, BOC, BRCA1, C10orf53, C11orf16, C19orf47, C1QC, C5AR2, CACNA1E, CACNA1G, CALHM5, CAMSAP2, CASR, CBFA2T3, CCDC27, CCNG1, CD44, CDC42BPG, CEACAM7, CELF2, CENPW, CEP104, CFAP77, CFI, CGN, CHD7, CHRNA9, CHTOP, CLDN12, CLEC3A, COL4A4, COQ8A, CPO, CREBBP, CRTC1, CSTF2, CTAGE1, CYP7A1, DBF4, DBNL, DCAF4, DCANP1, DCLRE1C, DDR1, DENND4C, DGKH, DIAPH3, DISP1, DNAH10, DPP9, DRD1, DSCAML1, DSPP, DYNLT4, ECT2, EHD1, EIF2AK4, EIF3A, EIF4G1, ELL3, EML2, ESYT1, FAM114A2, FAM149B1, FAM184A, FAM20B, FAM20C, FANCG, FARSA, FAT1, FBLN2, FCN2, FKBP15, FN1, FOXJ2, FREM2, FRMD7, FTO, GBP1, GCNT2, GH2, GLIS1, GPC1, GPN3, GPR148, GPR156, GPR35, GRIA1, GRK2, GSPT1, GTF3C5, GUSB, HAS2, HERC2, HHIPL1, HID1, HMGCLL1, HNRNPD, HROB, IBTK, IFI44L, IFT57, IGF1R, IGHMBP2, IL20RB, IL22RA1, IL7, INPP4A, INSC, INTS15, IREB2, IRF2, ITGAD, ITGAM, ITGAV, ITPR1, JCAD, KANK1, KCNH6, KCNJ6, KIAA0232, KIF14, KIF16B, KIF24, KIF4A, KIFC2, KIRREL1, KL, KLHL11, KLHL12, KMT2C, KMT2E, KRT39, KRT75, KRT83, LAMA5, LCT, LCTL, LGALS13, LILRB2, LIPE, LMTK3, LRBA, LRCH3, LRRC25, LRRC56, LRRC61, LRTOMT, LYRM4, MACF1, MAP4, MAP9, MC5R, MCC, MCF2L, MCM2, MCM3AP, MDN1, MED16, MINAR1, MIS18BP1, MLIP, MMP25, MMP8, MOGAT3, MPEG1, MPG, MTERF1, MUC16, MUC17, MUC5B, MYH6, MYH8, MYO6, NAPRT, NDUFC2, NEB, NFE2L1, NLGN4X, NLRC4, NNMT, NOB1, NOG, NOL4L, NOX3, NPY4R, NRF1, ODF2L, OLFML2A, OR10K2, OR4C15, OR5D18, OR5P3, OR6C75, OR9A2, OTOF, PABPC3, PCDHB13, PGAM5, PHC2, PHF14, PIEZO1, PITPNB, PITPNM1, PJA2, PLEKHA4, PLEKHG2, PLXNA1, PLXNA4, POLR1C, PPP1R12B, PPP1R26, PPP1R7, PRDX1, PRKCG, PRPF40B, PSME4, PTH1R, PTPN13, PTPN14, PTPRM, PTRH2, QKI, RAB3GAP2, RAB40A, RABGAP1, RAD17, RALGPS2, RAPGEF4, RBM15, REDIC1, RGS7, RGSL1, RHBDF1, RLN2, RNF216, RPH3AL, RPS6, RRBP1, SALL4, SAMD9L, SBNO1, SBNO2, SCN1A, SERPINA5, SESN2, SETDB1, SF3B4, SFN, SIX2, SLC15A4, SLC16A3, SLC23A1, SLC24A1, SLC39A12, SLC3A2, SLC43A2, SLC4A4, SLC6A6, SLC7A4, SLFN12L, SMOX, SMPDL3B, SNRNP200, SNX20, SNX33, SON, SPATA31D1, SPDL1, SPEG, SPTBN4, ST8SIA2, STARD9, STAT2, STIMATE, STIP1, STPG2, SYNGAP1, TACSTD2, TASOR2, TBC1D14, TBC1D16, TBC1D25, TCP11, TDRD5, TEX2, TFR2, THOC2, TIMELESS, TLR9, TMCC2, TMCO4, TMEM214, TMEM260, TMEM89, TMEM94, TNN, TNRC6A, TNS1, TPTE, TRAPPC10, TRIM68, TRPC7, TSC22D3, TTC21B, TUBB6, TUBGCP2, TYW1, UBB, UBR4, URB1, USP15, USP35, VPS36, VPS4B, VWA5B2, VWDE, WDPCP, WDR20, WDR26, WDR6, XIRP1, XKR6, XPNPEP2, XRCC5, ZBTB11, ZBTB45, ZC3H7B, ZKSCAN7, ZNF384, ZNF385D, ZNF548, ZNF554, ZNF672, ZNF780A, ZSWIM6

Column: 41467_2017_141_MOESM2_ESM.xlsx-Supplementary_Data_1-Unnamed_2
Caption: The TraP score was constructed using three main components: (**1**)  Supplementary Data 1
Genes (11): ATP5PF, F10, F11, F12, F2, F3, F5, F7, F8, F9, MAMLD1

Column: 41467_2017_141_MOESM5_ESM.xlsx-Supplementary_Data_4-Unnamed_4
Caption: Supplementary Data 4
Genes (91): A2M, ABCB11, ABCC11, ABCG1, ADGRA2, AFAP1L1, ANKRD31, ANKRD35, AR, ATP13A1, BCAR1, BTD, CACNA1C, CCP110, CCR10, CDCA2, CDKL3, CDS1, CETP, CHD3, COL27A1, DMPK, DNAH1, DOCK3, EML1, EML6, FAT4, FBXO45, GALNT18, GLYATL3, GRIN3A, GSPT1, HDAC5, HDLBP, HECW1, HOXB4, HPX, HTT, IGFN1, INF2, INTS1, IPO4, ISY1, ITPR1, KATNIP, KNDC1, KRTAP10-10, LIPG, LPAR5, LPIN2, LRRC7, MAP3K15, MAP3K4, MAP7, MLLT1, MTO1, MUC5B, MYADML2, NELL1, NLRP6, PDE4A, PI4KA, PMS2, PNPLA6, PPP1R26, PPP1R3G, PRELID3B, PTPN13, PUM1, S100A2, SBSN, SDCCAG8, SF3A1, SHROOM3, SIMC1, SLC25A14, SLC33A2, SMIM43, SMYD1, SNAP91, SP2, TBC1D1, TBX2, TMEM26, TPI1, TUT7, UROS, VPS37C, ZBTB4, ZNF431, ZNF469

Column: 41467_2017_141_MOESM7_ESM.xlsx-Supplementary_Data_6-Unnamed_4
Caption: from exome sequence data encompassing 281 epilepsy family trios sequenced by the Epi4K consortium25, 2**6**  Supplementary Data 6
Genes (99): AAK1, ABCA8, ACRBP, ACY3, AMFR, ARRDC1, ASH1L, ATAD2B, BCAP31, CA3, CASP14, CASQ1, CCDC171, CCDC71, CD177, CD7, CHD2, CHST5, CSKMT, CUBN, CUL2, DMXL1, DSG2, DSP, ELAPOR1, EPHA4, EPHA6, ERN2, FMO3, FNDC3B, FUT9, GFM2, GLIS3, GPR161, HCN4, HDAC4, HDGF, HJURP, HK2, HNRNPH1, HOXC9, HOXD3, ITGA7, ITPR1, KANSL3, KAT6B, KDR, KIF17, LRP4, MEX3A, MYH6, MYO15A, NETO2, NFRKB, NIPA1, NPIPB15, NTSR2, OR2AP1, PAK6, PANX1, PCDHGB7, PLXNB1, PMM2, PNPLA2, PPP1R3B, PPP2R5A, PRDM4, PTK2B, PTPN6, QRSL1, RANBP17, RET, RGS11, RHOG, RIT2, SCAF4, SCAP, SFPQ, SLC26A11, SLC26A8, SPTA1, STX11, SVOPL, SYTL5, TBC1D20, TCF4, TCFL5, TEX15, TNKS2, TSPYL1, TTBK1, USH2A, VGF, WDFY2, ZBTB40, ZBTB47, ZC3HAV1, ZNF558, ZSWIM8
